Paper: PMC3250374
Source: Rummagene, which extracts columns of genes from supplementary tables. Genes are given as human symbols even where the study used another organism, and not in the table's order.

Column: mv-v17-3583.nxml--CYP1B1
Caption: 20 duplications at frequencies of 5%–30% in PCG patients and 0% in the controls (**Table 3**)  Summary of 25 copy number variants in primary congenital glaucoma patients after the exclusion of known CNVs in the Database of Genomic Variants and the CNVs identified in 99 healthy controlsDEM1RAD54BPGAM5GNB5ADAMTSL3TAL1TCF7L1ACVR1CSLC4A3ANO7PHIPLRRC4, SND1XKR4HEY1FAM120A, FAM120AOSBTAF1TCF7L2GAL3ST3B3GNT1, BRMS1MAP6TECTAGPR12CSNK2A2ZNRF1GATA6
Genes (20): CXCR4, UGT1A9, FOXC1, GSTM3, MSX2, COMT, DLL4, PAX6, UGT1A1, CYP1B1, EPHX1, FGF2, UGT1A6, FLNA, ALX4, GSTP1, PITX2, GSTA1, GSTM1, HEY2

Column: mv-v17-3583.nxml--MYOC
Genes (20): OLFM3, SMAD4, SOX2, FOXF2, TMTC1, FOXH1, GPR161, FN1, TIMP1, HRAS, PITX2, CYP1B1, HDAC9, SERPINF1, SMAD2, FOXE3, OPTN, SNCG, WDR36, POU5F1

Column: mv-v17-3583.nxml--LTBP2
Genes (20): DACH1, ZNF185, LOXL1, MYOG, ACYP1, LTB, PAX2, ELN, ESYT3, COMMD9, SIX2, EYA1, SIX1, GDNF, TGFBI, SIX5, MFAP2, TLX1, PAX1, PAX3

Column: mv-v17-3583.nxml--PAX6
Genes (19): FOXA2, LRP6, IPO13, COL4A4, LDB1, NPS, LMX1B, SIX3, PRODH2, GPM6A, MITF, SHH, GCG, NEUROG2, SOX2, WNT7A, SOX3, NPHS2, TRIM11

Column: mv-v17-3583.nxml--PITX2
Genes (19): IL4, CCND2, NFE2, GIPC1, BACH2, MYB, NPRL3, NSD2, RGS7, MAF, NFATC1, CTNNB1, RGS1, LEF1, SUCLG1, RGS2, FOXC1, IRF4, ANPEP

Column: mv-v17-3583.nxml--PITX3
Genes (10): SLC18A2, SOX2, MTA1, NR4A2, FOXE3, CHMP4B, TH, BDNF, GDNF, SLC6A3

Column: mv-v17-3583.nxml--Candidate_gene_s
Genes (22): ADAMTSL3, HEY1, GPR12, GAL3ST3, XKR4, PGAM5, TCF7L2, SLC4A3, TAL1, CSNK2A2, TECTA, PHIP, ACVR1C, GATA6, EXO5, MAP6, TCF7L1, ANO7, RAD54B, GNB5, BTAF1, ZNRF1
